Paper: PMC8551630
Gene lists read by software from the paper's tables and supplementary files (Rummagene). Names were converted to human gene symbols, whatever the organism studied; row order is not kept.

Column: Table_1.XLSX-Sheet1-probes
Caption: genes in the dark green module are highly correlated with MAVS (Figure 4 and **Supplementary Table 1**)  Genes in the dark green module were highly correlated with MAVS by WGCNA analysis  Click here for additional data file
Genes (66): STK35, SNRPB, SEC23B, UBOX5, ADISSP, LZTS3, TBC1D20, ENTPD6, TRMT6, SNX5, CENPB, EBF4, PRNP, FKBP1A, CPXM1, MRPS26, CDC25B, APMAP, CRNKL1, PCNA, ZCCHC3, POLR3F, SLC23A2, SOX12, PCED1A, TRIB3, KIZ, MAVS, FAM110A, FASTKD5, ITPA, IDH3B, ZNF133, RBCK1, PYGB, NRSN2, ATRN, DDRGK1, NSFL1C, MGME1, ACSS1, SLC52A3, CRLS1, ABHD12, PSMF1, C20orf96, BTBD3, JAG1, VPS16, PANK2, RNF24, SHLD1, MKKS, MCM8, ESF1, TMEM230, CSNK2A1, SMOX, KAT14, XRN2, RBBP9, NOP56, PTPRA, STRN3, NINL, MLXIPL
